Paper: PMC9574221
Source: Rummagene, which extracts columns of genes from supplementary tables. Genes are given as human symbols even where the study used another organism, and not in the table's order.

Column: fnagi-14-967146.nxml--Gene_symbol
Caption: other five candidate drugs, specific types of interactions with key genes have been reported (**Table 4**)  Gene-drug interaction analysisHMOX1C5AR1CCR1SPP1CYBB
Genes (5): CYBB, HMOX1, C5AR1, CCR1, SPP1
